Gene lists read by software from the paper's tables and supplementary files (Rummagene). Names were converted to human gene symbols, whatever the organism studied; row order is not kept.

Genes (54): ABCB1, ABCC1, ADAM12, ADAMTS2, ADAMTS20, ANKRD30A, ATM, BARD1, CACNA2D1, CDKN2A, CHEK2, CNTNAP2, COL1A1, CTNNB1, DNAH11, DNAH7, DNMT1, DSP, ERBB3, FAT3, FLNA, FLNC, GABRA6, GJB2, GPR179, HERC1, HJURP, IGFBP7, KIAA1549L, KMT2C, LRP1B, MAP3K1, MGMT, MKI67, MUC2, MUC4, NEB, NHS, NOTCH1, NOTCH3, PARP4, PIK3CD, PIKFYVE, PKHD1, PKHD1L1, PTK2B, RASAL1, SULF2, TACC3, TNK2, TSC1, UBAP2, USP17L7, XIRP2
Column: oncotarget-06-25943.nxml--Gene
Caption: After filtering out synonymous SNVs and those present in normal samples (14119 and **2**)  Variants found in at least 2 tumor samples from TES datasetNEBCNTNAP2MLL3CACNA2D1ADAMTS20GJB2TSC1UBAP2IGFBP7KCNJ12, KCNJ18TACC3COL1A1DNAH7CTNNB1PTK2BATMPKHD1L1XIRP2SULF2CHEK2TNK2NHSMGMTERBB3BARD1GABRA6PKHD1ABCB1NOTCH1PIK3CDKIAA1549LNOTCH3HJURPADAMTS2USP17L7MKI67ANKRD30AMUC2PARP4MUC4MAP3K1DNAH11ADAM12FAT3RASAL1HERC1ABCC1DNMT1LRP1BPIKFYVEDSPFLNCCDKN2AGPR179FLNA

Paper: PMC4694877
